Gene lists read by software from the paper's tables and supplementary files (Rummagene). Names were converted to human gene symbols, whatever the organism studied; row order is not kept.

Genes (44): BCAS2, BUD13, C9orf78, CACTIN, CCDC12, CDC40, CDC5L, CWC15, CWC27, DDX41, DHX16, DHX35, DHX38, DHX8, ESS2, FAM32A, GPATCH1, HNRNPUL1, HSPA8, ILF2, ISY1, MTREX, NCBP1, NCBP2, NKAP, NOSIP, PABPN1, PHF5A, PPIE, PPIL1, PPIL2, PPWD1, PRPF19, RALY, RBM22, RBM39, RBM8A, SF3B1, SF3B3, SLU7, SRSF3, WDR83, YBX1, YBX3
Column: v1.xml-Table_1-Protein

Paper: PMC2783800
